Paper: PMC10076316 (part 2 of 2)
Source: Rummagene, which extracts columns of genes from supplementary tables. Genes are given as human symbols even where the study used another organism, and not in the table's order.

Column: 41467_2023_37438_MOESM4_ESM.xlsx-Supplementary_Data_28-Unnamed_1; 41467_2023_37438_MOESM4_ESM.xlsx-Supplementary_Data_29-Unnamed_1; 41467_2023_37438_MOESM4_ESM.xlsx-Supplementary_Data_30-Unnamed_5; 41467_2023_37438_MOESM4_ESM.xlsx-Supplementary_Data_30-Unnamed_6
Caption: We detected 20**1**  Supplementary Dataset
Genes (9): MECOM, BCL11B, LIN28B, DUX4, MYC, EPOR, TAL1, CRLF2, LMO2

Column: 41467_2023_37438_MOESM4_ESM.xlsx-Supplementary_Data_28-Unnamed_3
Caption: We detected 20**1**  Supplementary Dataset
Genes (673): ACIN1, HNRNPA2B1, MAF, IGFBP4, JRK, RASD1, ZNF677, NCOR2, HSP90AA1, LGALS1, LNPK, GATD1, RPL22, VIPR2, CLEC2B, DLK1, LSM14A, RAB11B, FTH1, FRRS1L, RNF187, CLEC18A, CST3, HOXB8, KRT1, ZNF462, TNS1, AQP1, PTMA, PKM, PAPPA2, TRAK1, ME2, ALB, FNDC3B, CPSF6, JSRP1, AMOTL2, TMPO, ZBTB20, LDLR, AP2M1, HDLBP, CSRNP3, ANKRD11, RILPL1, IRF2BP2, EPAS1, TMEM154, TTR, TLN1, GALNTL6, SRRM2, DMKN, UBXN7, APEX1, DRAXIN, SERINC5, EML4, TNC, SFT2D2, MAPK1, EPB41L3, AGO2, DPYSL3, IGFBP7, TGFB2, RHOB, ARID1B, VCAN, PKD1, ERBB2, PCM1, SERPINE1, TFDP2, TPM4, PLEC, JUN, POLR2J3, SLC16A3, ASXL2, C1QL1, GM2A, HECTD4, MYO5C, FBXL16, SLC25A37, SCO1, APP, TMSB4X, CHSY1, EPB41, SFRP2, NDUFV1, ZNF836, LTBP3, UBR5, EIF5A, LRRC47, HOXA7, PLP1, DUX4, WDR74, ZBTB16, THSD4, CMSS1, RPS5, NRIP1, MED12, KMT2A, KIF1B, LRRN1, IMPG2, SOX11, SV2B, USH2A, VWA2, RPS27, LRRC8A, RREB1, CLVS1, TRIM8, COL17A1, TIMM23B, GAS7, PTK2B, MTA1, PLIN3, PLCG2, YES1, PCNT, RBM8A, COL1A2, NAV1, TLX1, EEF1A1, SH3BP2, KDM6B, NFIC, HEPACAM, GSTA4, MVP, OLIG3, CIPC, FKTN, DST, ST3GAL1, ALDH2, ASTN2, CCND1, ZNF764, DYNC1H1, IRS2, STAT1, ZCCHC24, MTSS2, PLXNB2, APC2, SOX1, LRRC2, MEF2A, COPG2, CHL1, AMER2, CTSD, FGFR2, UBC, EIF3H, ETV6, SGTA, SHANK1, SPARCL1, KRT17, SHOX2, PLXNB1, COL6A2, SLC34A2, PRORP, DHFR, CNTN1, RPS6, MECOM, GATA2, BGN, HBP1, COL16A1, FAABTP, AFF1, TPPP3, FAM193A, TMOD3, PNMA8A, DPYSL2, CCHCR1, YWHAQ, PCDHGB5, IL3RA, PGK1, ZSCAN18, ATP1B2, P3H2, TAL1, COL1A1, ERC1, CCDC9, ITM2C, PRKCB, CYP1A2, ADGRV1, SPARC, SOX2, DKK3, CXCR4, GFRA1, JAM2, FMO5, FBXL7, PCDH17, PHYHIP, MAP4K5, HOXB6, TCF25, CSDE1, GNL3L, MAP4, ZFP36, SEMA6A, CPT1A, H6PD, QKI, RRP36, RBM38, FERMT2, PLXNA4, ATXN10, HOXA10, CACNA2D2, EPS15, YBX1, ATP1A2, ACTB, PEA15, TRA, PCBP3, GNPTG, ACLY, PTCHD1, MYC, P2RY8, IKZF3, ACTG1, NDRG1, CHGA, MEIS3, SOX5, ITGA8, RUNX1, WWOX, RPL14, KRT14, CD22, RAPSN, DCDC1, SPCS3, ST8SIA2, GFAP, CD109, DSP, GPX1, S1PR3, MAP4K4, PRDM16, NCOR1, VHL, ENO2, FREM2, FOXG1, SAMD4B, CHD7, CIITA, NNAT, ILF3, TSTD3P, CHI3L2, MAVS, CKB, TLE3, IQGAP1, MTSS1, CYRIA, LETM1, TEAD1, FAM133B, AQP4, RPL23, PIKFYVE, H2AX, PRKCSH, STK33, TUBB, SIRPA, BTD, TRA2B, PTN, TTLL3, RPS11, GNAS, TMEM233, EEF2, NFIX, SLC6A20, YTHDF3, GSG1L, ZNF710, RPL13A, CLIP1, NHLRC2, MAP1B, MYH9, ARHGAP35, CSRP1, NTRK2, ZFAT, STAT3, DCLK1, DUSP1, CERS1, FBXW8, WDR90, BCAS3, CLU, IGK, PRRX1, NDRG2, IDH2, CLASP1, SPTAN1, NONO, SUZ12, SPAG9, AMBRA1, UTRN, SELENON, SLC44A1, CBX3, NSMCE2, ACAN, MGLL, TECPR1, CALM1, FOXRED2, CNN2, AMZ2, ATP6V1H, DYNC2H1, ZNF813, SPN, YWHAB, CSF2RA, MICAL1, BCL11B, DHX16, CYRIB, LASP1NB, TNR, KMT2D, TMSB10, FOXO1, PLPPR2, RXRA, DDB1, ALDOC, POGZ, WASF2, COL12A1, MBP, GAPDH, MARCKSL1, FLG, CD63, VIM, FAM120AOS, KAT6A, DAPK1, ATP1A1, MLC1, TLX3, SNRPA1, PHF20L1, CANX, SULF1, TRG, RPS19, IGF2, ADCY8, RPS2, RPL28, TADA2A, CCND2, POU4F1, GRIN2B, HOXB7, RPH3A, NKX2-1, RPL19, LRP1, HTRA1, PCBP2, SH3TC2, APH1A, FN1, NFIB, GRID2, APLNR, MTF2, IRAK3, PRR11, ITGB4, SAMHD1, CCDC88A, HOXB9, AEBP2, WLS, TTN, MED14, NUP98, CD44, HOXA5, ZNF250, ATXN1, BCL10, FLG2, PMM2, DCAF7, ZMIZ2, A2M, PLEK, AP2B1, ZEB2, TNK2, TTYH3, HOXA3, FASN, DNAJB6, SLC35E3, KLHL28, TAPBP, TNRC18, WBP2, STXBP6, RAB6A, IL6R, SMARCC2, MXRA7, ZEB1, NOTCH3, DDX17, RPL30, PEG10, COL2A1, EBF1, FOS, CD74, SPTBN1, IGFBPL1, NIPBL, SDC3, DLG4, MPO, FZD3, GATAD2A, PSMG2, VGF, SQLE, KRT5, SLC48A1, PLEKHB2, HSPA1A, STIL, TADA2B, RAB9A, KIAA1586, MRPS24, PLBD2, APOE, HSPB6, SLC1A3, BRI3BP, TMTC2, TRAM2, TTC3, SORBS2, MKNK1, USP31, EXOSC6, GTF2I, MTIF2, ADCY1, AP1S3, CMPK1, ALAS2, HOXA13, MAP1A, FUBP1, MRE11, GPRC5B, LMO2, RAD54L2, FUS, EMC1, MSI1, NCAM1, ZBTB18, ATP5F1B, PRRC2B, JUNB, EP300, CCN2, ENO1, MARCKS, LHX1, AMBN, NUPR1, RNF220, NPM1, PGPEP1, DCHS1, NOCT, RIC3, RPL13, SPP1, RPLP1, HBB, MARK4, GSE1, POMC, VSIR, BSG, SS18L1, KDSR, TPT1, DCAF16, TASP1, ZMIZ1, PCYT1A, PCDHGC3, DOCK8, DDR1, ADGRL3, STAG3, BSN, TFPI, UBA5, GINS4, CNGB1, CD164, CRLF2, CLK3, BCL2, CCDC125, COL3A1, RCC1, PLCH2, RRP12, METTL8, HOXA11, CDK6, KIF1A, TMBIM6, ANGPT1, SRPK2, RNASEH2B, PEX5L, MYL6, FCGBP, HOXA6, EGFR, SLC17A5, EGR1, TRPM7, AHNAK2, SEC16A, GPNMB, EIF5, PTPRZ1, SSBP2, CHI3L1, WRN, CCND3, AHNAK, FAM168A, LYL1, RERGL, MTCL2, ISLR2, WNT2B, ELN, SWSAP1, HOXB3, MAST1, PTPRS, ST8SIA5, LRIG1, TAL2, FABP5, MYO10, RPL11, ASAP1, SPOCK2, NCAN, TUBA1A, HOXA9, MCUR1, TRMT1, SOD2, FLNA, MEOX2, TRB, PSMB4, CNP, EWSR1, PSAP, PCDHGA4, HOXB2, LMO1, IFT140, MEX3A, EIF4G2, DPP6, PEDS1, CADM1, CALR, KMT2C, NFIA, SORT1, MYADM, RGMA, SIK2, JUND, DPP8, EPOR, SCD, LNPEP, NCOA1, PCDHGB6, RPLP0, SOX4, S1PR2, ZNF737, HSPA9, JAZF1, SLC7A5, MSL1, CLDN15, CACNA2D1, AXIN2, KLHL6, BMI1, CDHR1, IGFBP5, TATDN1, BET1L, FBXO32, ADCYAP1R1, CDH12, POU5F1B, IGHMBP2, MIDN, RPL15, RELN, RNFT2, PLD4, APOB

Column: 41467_2023_37438_MOESM4_ESM.xlsx-Supplementary_Data_28-Unnamed_4
Caption: We detected 20**1**  Supplementary Dataset
Genes (644): VGF, ERBB2, PRKCSH, GABRA3, MXRA7, PLCG2, DKK3, RIC3, DSP, QKI, TMOD3, PDGFRA, CTSB, CHL1, TAL2, DAZAP1, CTNNA1, ZC3HAV1, SH3BP2, GATA2, SCARB1, COX6C, GPR37L1, GSDMC, ENO1, DBT, DRAXIN, TAF13, AKAP17A, CD74, LITAF, PDE4DIP, GSPT1, AOPEP, CERS2, WWOX, SRRM2, HIF1A, MECOM, KLF11, PKD1, RPL24, CRKL, FTO, HMGB1, SLC35E1, HBA2, APLNR, FBXL7, KRT17, HOXA7, KLC1, FLNA, MAFK, NDST1, YPEL5, FCGBP, SCRN1, EGFR, RBBP6, POLR2J3, GM2A, TIMM50, CCDC125, ZNF836, SAMD12, CCND3, NFE2L1, TUBB, HNRNPD, SASH1, MED28, CASTOR2, TIMP3, TTR, MIER3, SLC25A37, STXBP6, ABHD2, TRAM2, MIDN, GPNMB, HOXB7, BCL11B, KLHDC4, EPB41, RPSA, USP12, CS, CLDN1, KDM6B, CXCR4, GRIN2B, HSPG2, USP22, TGIF1, CDHR1, STAC2, GTF2I, SMARCC2, HDAC9, RAPSN, ANAPC16, SERINC5, HOXA10, PAICS, COL3A1, WBP2, IGSF1, LHX1, CD59, HNRNPK, MYC, SKAP2, MEIS3, VPS13B, FAM193A, PTP4A1, EIF3H, HOXA1, IL3RA, BTG2, PDHB, WNT7B, TTLL3, CCDC88A, COL12A1, ACAP1, PKM, SPEN, HIPK2, HOXA4, FGFR1, CPTP, NFIX, BCL6, SDC3, COL6A3, DHRS3, FAM171B, IRS2, PGPEP1, RNF114, KCNT1, GNAQ, FAT4, GRAMD1B, LFNG, SF1, RBM38, H2AZ2, ZMIZ1, SPARCL1, DPYSL5, TCHH, CHD3, EXOSC6, CALM1, ZNF559-ZNF177, BFAR, MYO15B, LRP1, BMI1, UNC119B, CLSTN1, CHST1, RNF220, LNPEP, KCNQ2, FAM168A, KPNB1, FOXO1, KDSR, MEX3A, HSPB6, NUP43, ZBTB18, KRT5, DUX4, CYRIB, HNRNPUL1, PTPRZ1, NUP98, TRB, PTPRS, HOXB6, ATP6V0A1, DKK2, DST, TMBIM6, TIPARP, PLBD2, HOXA5, NPM1, P2RY8, CALR, IGK, ACTG1, SLC25A6, ITGB4, ZNF549, SCD, FLG2, AFAP1, WSB1, SUPT6H, NUDT4, TRAF6, ZNF708, MSH6, WNT2B, PLIN3, FGFR2, PRRC2C, TUFM, SCPEP1, PCDHGB5, MYH13, COL1A2, TRIO, LAMA2, HOXA9, TLX3, HBB, LAMP2, SLC17A5, CCND2, CACNA2D1, PRRC2B, TCEAL9, ZEB2, LYL1, IGHMBP2, VPS9D1, HECTD4, APOE, GUCD1, SORL1, GPRC5B, STARD7, H4C3, SRPK2, PNMA8A, ACACA, GPX8, JUN, ERVW-1, NABP2, PRRX1, CRLF2, DVL3, H3-3B, STIL, B2M, RREB1, SORBS2, CD164, TUBB4B, DDX5, CYP4F3, AMOTL1, SAMHD1, DCAF1, UBB, TNC, MYB, FOXN3, EOMES, CAPN10, HOXB9, MEF2A, RTN1, ADCY8, TUBA1A, SLC38A2, RPL13A, CNP, SPAST, ADH5, KLF10, ADGRB2, ABLIM1, ATP1A1, KIF5C, ATXN10, RAB3D, BZW2, GSN, CDH23, EPOR, LNPK, MYADM, FRG2B, GNAS, AARS2, CNGB1, MTMR14, PLEKHB2, FRRS1L, CANX, COL18A1, SPTAN1, GFAP, GOLGA3, ELN, HEPACAM, TAX1BP1, NCOR2, COL2A1, EIF4G2, YJU2B, ATP1A2, FAM107A, DPYSL3, SOCS2, CCN2, TNRC6B, GRB10, PIKFYVE, NASP, IFI44L, RBM8A, NNAT, JUNB, ELF4, PMM2, MAFF, ZCCHC7, SESN3, CHI3L1, CKB, HMCN1, CNN2, SOX5, MED29, RARA, MBP, CAPZA2, CST3, BTF3L4, FN1, TMSB15B, NOS1, FLNC, VCAN, CIITA, ANAPC7, TMTC2, AKAP9, KLHL24, N4BP2L1, TPT1, RAD21, CLVS1, ANGPT1, FBXO32, MMAB, HOXB4, SHROOM4, PHYHIP, FAM168B, EEF1A1, NSMCE2, TMSB4X, DNAJB6, WDR74, CPE, PEG10, MARCKSL1, FAM135B, VHL, IGF2, ATP2B4, TMEM132A, MEIS1, CADM3, FOXRED2, ASXL2, KHDRBS3, NRIP1, YLPM1, C7, SSBP2, FAM133B, HOXA13, LIN28B, IRF2BP2, EGR1, PTPRG, DAAM2, FOXP1, RPS3, CBX3, GPR63, TLE5, BCL2L11, GMPR, PLAT, REST, ZNF24, PHF20L1, SAMD4B, THBS1, PTMA, JAK1, DDR1, TAL1, CADM1, SPARC, SIRPA, TSTD3P, ING5, DDB1, COLEC12, DISP3, BORCS8, TECPR1, PLEC, SKIL, MTERF1, ITM2C, TMPO, RNF11, OAZ1, RGS22, TRA, KCNN3, ZNF217, CD44, CRLF1, AHR, ACTB, FOS, HOXB8, UTP23, CNTN1, LMX1A, PLK3, JCAD, ZNF813, RPAIN, NTRK2, NEFL, MTSS1, CCND1, HOXB3, FNDC3B, APP, EXOC4, MAP1B, ETV6, KLHL6, H6PD, AP5S1, JMJD4, NOL4L, NAV1, TRAPPC2, CLEC2B, GNPTG, ZBTB20, AKT2, LSM14A, PFN1, EVX1, CAPRIN1, RAD54L2, FOXO3, CBX5, AQP3, CLASP1, LMO2, PNRC1, KRT14, SLCO1B1, FMN2, ANKIB1, EIF4A2, WFS1, FBXO11, IGFBP5, TRG, CNOT1, RIPOR2, NUPR1, GLUL, GRIK3, RELN, YWHAB, MTSS2, FXN, UBQLN1, SRSF3, SPP1, MPO, SLC39A9, ZNF207, COX7B, WNK1, ALDOC, ALB, CAPS, IGF2BP1, SMARCAD1, TMEM154, CLU, LTBP3, TADA2A, AQP4, LMO1, PLP1, LRRC69, MAP2, RNF139, AHNAK, EIF2S3, CHGA, DPYSL2, CBFB, AHNAK2, VIM, HNRNPU, CSDE1, IQGAP1, CHST11, ZBTB16, CPT1A, NDRG1, PDZK1IP1, FTL, WDR90, SPOCK2, PRR11, ZNF75A, RRBP1, GNL3L, SPN, LANCL2, COMMD3-BMI1, RPL14, SLC35E3, CHD7, GAS7, RUNX1, RBFOX2, BSG, SFT2D2, BAG6, TBR1, SYNE1, MORF4L1, DYNC1H1, TFDP2, SPAG9, LYZ, MIF, CLPB, COL1A1, MMP2, UBC, GAPDH, SWSAP1, ADD1, MAP4, SPART, SMG1, CYRIA, AMBN, PSMD12, PRORP, CHI3L2, RADIL, SCGB3A2, GATAD2A, STAU1, HSPH1, ATP1B2, ASAP1, POSTN, ABI2, RHOB, ZFAT, ADCY1, MARK4, CELF1, BDP1, ITGA8, TLX1, STXBP1, ORAI2, SLC26A7, MDM2, TASOR2, MICAL1, ACAN, SOX4, PCDHGB6, TNR, GATD1, A2M, MAST1, SFSWAP, NIPAL2, COG6, NFIA, GCN1, DCAF7, NEGR1, PCDH17, POU5F1B, HOXA3, COPA, YWHAZ, MAVS, RPL37, TNS1, CDK6, SUB1, SGK3, CERS1, GALNTL6, FAM13B, FTH1, DBN1, RBM34, PHACTR2, GATC, PAX5, EEF2, TRIM26, ARPC2, RAB11B, SEMA5A, EBF1, CSF2RA, APC2, HOXA2, PTGR3, TBC1D5, ZNF462, NACC1, CHCHD2, RPL22, ATP6V0C

Column: 41467_2023_37438_MOESM4_ESM.xlsx-Supplementary_Data_28-Unnamed_13
Caption: We detected 20**1**  Supplementary Dataset
Genes (671): TRIM8, ZNF813, JAM2, SCO1, MAPK1, PCDHGB6, ZNF764, PGPEP1, RPS5, PSMB4, CADM1, ASAP1, LHX1, TGFB2, RPL14, LRRN1, HOXA10, LRIG1, MTSS1, BSG, ZBTB16, YWHAB, CCDC125, CYRIA, AQP4, GPX1, CCDC88A, CCHCR1, RPL30, SOX11, SLC25A37, DPP6, C1QL1, ALDOC, IGFBP7, HNRNPA2B1, CBX3, GATA2, SMARCC2, TMEM154, CYP1A2, CLU, BGN, DSP, SPP1, CNTN1, GINS4, FASN, ZMIZ2, SLC16A3, ARHGAP35, NRIP1, GNAS, ERBB2, SPARC, LETM1, CD164, RPS11, ISLR2, SRPK2, CANX, CSF2RA, ST8SIA2, PLCG2, EWSR1, RPS27, SDC3, TUBB, WDR74, HBP1, RHOB, PRKCSH, BCL2, AEBP2, MEX3A, THSD4, DPYSL3, CDHR1, BMI1, FLG2, RNF220, ACIN1, WWOX, IGFBP4, KMT2C, MAP4K5, PIKFYVE, GM2A, LTBP3, POU5F1B, PKM, SLC17A5, EEF1A1, AXIN2, TNK2, CDK6, GNPTG, RPL28, NCAN, PLXNB2, CMSS1, EGR1, HDLBP, DCAF7, TMPO, FABP5, FN1, ZNF836, AHNAK2, RELN, WBP2, RPL15, MYC, SAMD4B, SV2B, LGALS1, CLASP1, DLK1, SLC7A5, MVP, TNC, GFRA1, TNRC18, PLPPR2, ACAN, CD22, HSP90AA1, KRT1, SAMHD1, GATD1, CPT1A, TMSB10, FBXL7, FBXO32, RPS19, NTRK2, JUN, RCC1, FOS, DPP8, ZBTB18, PLXNA4, SRRM2, EBF1, SFT2D2, HEPACAM, RBM8A, COL12A1, SS18L1, RPL22, SH3TC2, KIF1A, DHX16, PNMA8A, UBR5, CD109, SULF1, POLR2J3, NSMCE2, CCND3, TNS1, GNL3L, MAP4, RASD1, DYNC2H1, TMSB4X, SOX5, VCAN, FREM2, CERS1, SLC44A1, RUNX1, CSRNP3, APOE, DKK3, CHI3L1, PEA15, IL6R, PRDM16, MEOX2, DCDC1, STIL, PMM2, NCAM1, DDX17, IFT140, RPS2, AP2M1, APEX1, FUBP1, SOX1, HOXA7, PLEKHB2, MAST1, SEMA6A, C3orf70, ST3GAL1, AQP1, NDRG2, RRP12, CHL1, CPSF6, TLN1, SLC35E3, PTMA, PEX5L, MAP4K4, VWA2, STAG3, FAM133B, DYNC1H1, AHNAK, HSPB6, MTIF2, NFIX, PCDHGC3, SSBP2, TRAM2, SHOX2, FBXL16, LDLR, SIK2, HOXB2, IGFBPL1, APLNR, PEG10, GSE1, MAP1B, ACTB, TRAK1, DNAJB6, PTK2B, PSAP, AP1S3, PCBP3, METTL8, WRN, JRK, CNGB1, EIF5A, AMZ2, MXRA7, STAT3, LNPEP, FAABTP, AFF1, EIF4G2, PLCH2, HOXA13, SERINC5, ATXN1, FRRS1L, RPL13, DRAXIN, LNPK, FAM168A, APC2, TSTD3P, RBM38, STAT1, ADCY8, EPOR, VHL, P3H2, FLNA, MRPS24, ATP5F1B, TLX3, OLIG3, FKTN, ITGB4, JSRP1, RXRA, TPT1, IKZF3, RPL13A, TPPP3, LMO2, SLC48A1, RPL23, ZBTB20, GSG1L, MSI1, GRIN2B, PCDHGB5, MTA1, MEF2A, IRAK3, MYO5C, LRRC47, ATXN10, DCAF16, COL2A1, MBP, KRT14, FOXRED2, MTCL2, TIMM23B, ADCY1, RREB1, HOXA11, KDM6B, PRORP, PRRX1, TTLL3, SPN, TTYH3, HOXB6, NKX2-1, PHF20L1, KRT5, CNN2, NOTCH3, COL16A1, DST, ANGPT1, RPH3A, FOXG1, NNAT, PLEK, ACLY, TAPBP, NCOR2, CALR, DUSP1, CNP, CD63, PCM1, PHYHIP, PTN, PLXNB1, TMBIM6, ZMIZ1, SORT1, MGLL, ZNF462, KLHL6, RNASEH2B, IRF2BP2, EXOSC6, CHI3L2, AMER2, DPYSL2, HOXB9, PGK1, GFAP, CMPK1, ZNF710, TTR, DUX4, HOXA3, CACNA2D2, ZEB1, PKD1, NCOR1, EP300, CCDC9, LMO1, DOCK8, KRT17, RAB11B, GRID2, NFIB, RIC3, VIM, FOXO1, ST8SIA5, MARCKS, KIAA1586, SPTAN1, RAB9A, RGMA, SHANK1, PLBD2, EPB41, EMC1, GAPDH, FNDC3B, CALM1, AMBRA1, PCBP2, JUND, A2M, COL1A1, COL3A1, SPARCL1, ATP1B2, SGTA, CIITA, SQLE, BET1L, TRA2B, FAM193A, ADCYAP1R1, MEIS3, YTHDF3, SELENON, DDR1, STK33, USP31, EML4, RERGL, TPM4, SNRPA1, EPS15, EPAS1, HOXB8, LRRC8A, MYADM, CST3, TCF25, NONO, WDR90, TMEM233, ARID1B, MLC1, PCNT, FGFR2, GTF2I, PRR11, TRMT1, TMTC2, ATP1A1, MED12, ALDH2, PLP1, KAT6A, TMOD3, TAL1, SOX4, CRLF2, STXBP6, CLEC18A, S1PR3, COL1A2, ETV6, TADA2A, SWSAP1, HSPA1A, PTPRS, HOXA5, KMT2D, MECOM, COL17A1, ZSCAN18, RAD54L2, LRRC2, BSN, COPG2, TEAD1, UTRN, BCL10, GALNTL6, HSPA9, TTN, MICAL1, VIPR2, FUS, TLX1, CKB, AMOTL2, PCDH17, SERPINE1, TRPM7, MIDN, ATP6V1H, NAV1, KLHL28, HECTD4, DLG4, HOXA9, ELN, BRI3BP, CSRP1, CCND2, SPCS3, NDUFV1, PAPPA2, CLIP1, USH2A, HBB, NFIA, TFDP2, BCAS3, TFPI, IGFBP5, MSL1, HTRA1, ADGRL3, SPTBN1, CACNA2D1, WNT2B, EEF2, SPOCK2, PLD4, MTSS2, NHLRC2, EPB41L3, YES1, NPM1, SFRP2, FAM120AOS, MYO10, MCUR1, ITGA8, CLVS1, SORBS2, S1PR2, LYL1, COL6A2, GSTA4, YWHAQ, ZNF250, UBC, PTCHD1, ZHX1-C8orf76, MPO, SLC34A2, HOXA6, DCHS1, PEDS1, VSIR, CD44, MYH9, EIF5, ENO1, RPLP0, ALB, CD74, JAZF1, YBX1, ZFP36, RPS6, DMKN, CTSD, RNF187, NIPBL, CIPC, APP, UBXN7, C8orf76, DHFR, ANKRD11, CDH12, TTC3, SIRPA, NUPR1, ADGRV1, EIF3H, BCL11B, FBXW8, GPNMB, SLC6A20, H6PD, RPL11, ZEB2, MTF2, TAL2, MAVS, ZNF737, MKNK1, RRP36, HOXB3, PLIN3, PCYT1A, CXCR4, TUBA1A, CLEC2B, CSDE1, AP2B1, NUP98, JUNB, ACTG1, QKI, MAF, DDB1, CHD7, AGO2, KIF1B, SOX2, MARK4, NFIC, HOXB7, ENO2, TLE3, SUZ12, SEC16A, NDRG1, TATDN1, TNR, RPL19, POGZ, CCND1, H2AX, RILPL1, APOB, ME2, POU4F1, GPRC5B, ZCCHC24, AMBN, MYL6, PTPRZ1, IGF2, GAS7, LSM14A, FERMT2, WLS, ZNF677, LOC728392, CLK3, MRE11, GATAD2A, DCLK1, WASF2, ILF3, EGFR, FTH1, BTD, CHSY1, POMC, FZD3, KMT2A, ERC1, P2RY8, NOCT, LASP1NB, NCOA1, ITM2C, KDSR, RNFT2, PCDHGA4, IRS2, TASP1, PLEC, ASTN2, FCGBP, ASXL2, LRP1, IDH2, MAP1A, CLDN15, ALAS2, RAB6A, IMPG2, RAPSN, VGF, ATP1A2, SPAG9, UBA5, CHGA, FMO5, MED14, PSMG2, TADA2B, PRKCB, IQGAP1, CCN2, IL3RA, IGHMBP2, TECPR1, MARCKSL1, FLG, SLC1A3, RPLP1, SH3BP2, ZFAT, DAPK1, CYRIB, APH1A, SCD

Column: 41467_2023_37438_MOESM4_ESM.xlsx-Supplementary_Data_28-Unnamed_14
Caption: We detected 20**1**  Supplementary Dataset
Genes (640): SRRM2, ORAI2, PKM, CTSB, SCPEP1, RUNX1, GSN, NCOR2, SAMHD1, RNF114, ATP1A1, SLCO1B1, MORF4L1, PTPRS, MIER3, TSTD3P, PTMA, PMM2, HMGB1, GAS7, PCDH17, IFI44L, OAZ1, GLUL, SOX5, TRIM26, COX6C, AMBN, KCNT1, YPEL5, RPL13A, RPSA, CLSTN1, MARCKSL1, JUN, BCL2L11, RBM8A, VPS13B, MTSS2, ACAP1, ZNF207, GAPDH, CHL1, AMOTL1, LTBP3, MYADM, BORCS8, SMARCAD1, ZNF217, CHCHD2, SERINC5, ZNF24, ADGRB2, EEF1A1, H2AZ2, REST, LOC728392, GPNMB, TAX1BP1, FTH1, PTPRG, NDST1, LNPK, THBS1, CXCR4, CNTN1, DBT, KRT14, PRKCSH, DPYSL2, KLF10, HOXA1, HSPG2, ANKIB1, HOXB7, SFSWAP, BFAR, USP22, SORBS2, NUP98, TTLL3, TUBB, PEG10, CAPN10, NASP, VIM, DVL3, HOXA7, HOXA5, EXOC4, ING5, IGF2, MSH6, JMJD4, ACTG1, CHD7, NOL4L, AHNAK2, PLAT, WBP2, GATD1, SCGB3A2, NNAT, LFNG, FOXN3, GNPTG, ERVW-1, VGF, WWOX, SPARCL1, CLASP1, ABI2, QKI, RIPOR2, SLC25A6, HBB, KCNN3, EIF4G2, CAPZA2, STIL, MMP2, TRAM2, DST, RRBP1, GPR63, RBFOX2, SUPT6H, DCAF1, EXOSC6, CDK6, TRIO, SYNE1, TPT1, CCN2, KRT17, MYC, EBF1, GTF2I, MAFK, DAAM2, KLHDC4, TIMP3, WSB1, ATP6V0A1, BCL6, PCDHGB5, CHD3, CHST1, FTO, PDZK1IP1, TNR, TUBB4B, EIF4A2, HDAC9, GPX8, CKB, PNMA8A, COG6, PGPEP1, LYL1, GNAQ, PLIN3, FAM133B, GSDMC, COPA, TAL2, HOXB6, PTGR3, COL6A3, FLG2, DUX4, SKAP2, MICAL1, LSM14A, NPM1, SLC25A37, WNT2B, NUPR1, KIF5C, FOXO1, POU5F1B, COL2A1, UBB, PLBD2, CDHR1, RTN1, CADM1, FCGBP, TTR, UNC119B, NEFL, GFAP, IRF2BP2, GSPT1, FNDC3B, TASOR2, GCN1, GRB10, ATXN10, CCND3, TUFM, COX7B, MPO, SLC26A7, DKK3, MXRA7, CASTOR2, SRSF3, SHROOM4, GATAD2A, POSTN, KDSR, HSPH1, CELF1, LAMP2, CLU, COL3A1, CHI3L1, LAMA2, COL18A1, EVX1, MAFF, CST3, MDM2, SAMD12, WNT7B, SLC17A5, CD74, NUDT4, RARA, RPS3, TMSB4X, TNC, KLF11, RREB1, ACAN, DDX5, CPTP, VHL, NSMCE2, RNF11, SUB1, MIDN, ATP1B2, GUCD1, RPAIN, NEGR1, ZNF559-ZNF177, HECTD4, MEIS1, PRORP, ZBTB16, HNRNPUL1, YJU2B, USP12, GMPR, DBN1, SPTAN1, LITAF, VPS9D1, TNS1, FRRS1L, CYRIA, SPAG9, FAT4, FAM171B, HOXA9, JAK1, H3-3B, CNGB1, CRLF2, SPAST, IGF2BP1, FOS, STAU1, PHACTR2, ACACA, BTF3L4, TBR1, PCDHGB6, SPART, SPEN, CRKL, ZC3HAV1, RNF139, PTPRZ1, DDB1, DHRS3, CBX3, UBQLN1, PAX5, MAST1, APLNR, TMBIM6, HNRNPK, BMI1, ITM2C, PKD1, AHR, CAPRIN1, CNP, CADM3, NRIP1, FGFR1, YLPM1, KHDRBS3, RHOB, PTP4A1, SCRN1, KPNB1, NACC1, EOMES, SESN3, CYRIB, RPL14, CLVS1, CBFB, ZNF75A, TMSB15C, FAM168B, HIF1A, RBM38, ENO1, RADIL, HSPB6, STXBP6, HBA2, FOXO3, POLR2J3, LHX1, TRAF6, HEPACAM, SAMD4B, PHYHIP, FAM13B, PIKFYVE, NIPAL2, FRG2B, CERS2, CRLF1, RBM34, HOXA13, TCEAL9, HOXA4, MAP2, KLHL24, CIITA, LMX1A, SMARCC2, COL1A1, ZNF836, NTRK2, EGFR, DPYSL5, COLEC12, SIRPA, PHF20L1, HOXA2, ZNF708, CTNNA1, MARK4, ASXL2, EIF3H, MBP, AHNAK, DPYSL3, PLP1, AKAP17A, DISP3, CLDN1, PFN1, IGFBP5, BTG2, IGSF1, FGFR2, SLC39A9, KLC1, ZNF462, CYP4F3, NFIA, LIN28B, N4BP2L1, RAB3D, MAVS, MAP4, RIC3, BAG6, ADH5, DSP, TIPARP, FMN2, DKK2, CCND1, ERBB2, TMOD3, HOXB3, TIMM50, H6PD, SSBP2, ZFAT, CCND2, AFAP1, SEMA5A, GRIK3, CCDC88A, SLC35E3, APOE, DDR1, PLEC, TMPO, PRRX1, ZEB2, HOXA10, TUBA1A, TCHH, BSG, AQP4, RPL37, CERS1, SMG1, SF1, FBXO11, VCAN, NFE2L1, TRAPPC2, C7, CANX, FOXP1, CS, NOS1, CAPS, DAZAP1, SPN, WDR74, MYO15B, SFT2D2, KLHL6, SCD, LRP1, PDGFRA, GNAS, CNN2, KCNQ2, WNK1, PDE4DIP, ASAP1, LRRC69, ATP2B4, MTERF1, ARPC2, GALNTL6, SLC35E1, IGHMBP2, P2RY8, SH3BP2, UTP23, SORL1, FXN, MED28, ANAPC7, MED29, RGS22, AQP3, YWHAZ, ZMIZ1, BDP1, RPL24, HNRNPU, HIPK2, MEF2A, HOXB8, FAM193A, RAPSN, TMTC2, ZNF813, APP, GATA2, CLPB, SDC3, RAD21, TLE5, IQGAP1, RBBP6, HMCN1, CACNA2D1, COL12A1, GPR37L1, MIF, NUP43, SASH1, CNOT1, BZW2, AARS2, H4C3, SLC38A2, LMO1, ALDOC, TLX1, FBXL7, MYH13, EIF2S3, SOX4, PRRC2C, CSDE1, ZNF549, KRT5, MYB, EEF2, CDH23, AOPEP, CLEC2B, MAP1B, FAM168A, MECOM, HOXA3, ANGPT1, STARD7, CALR, HOXB4, ATP6V0C, FLNC, IRS2, ELN, ZCCHC7, LANCL2, CBX5, GPRC5B, GM2A, APC2, CD44, FAM135B, GNL3L, NDRG1, TBC1D5, ABHD2, SRPK2, MEIS3, GABRA3, ATP1A2, CHST11, PRR11, RPL22, JUNB, COMMD3-BMI1, ALB, SPP1, MTSS1, TNRC6B, SPARC, DNAJB6, SWSAP1, MTMR14, SPOCK2, PDHB, BCL11B, A2M, DCAF7, ZBTB20, CSF2RA, SOCS2, CD59, STXBP1, CHGA, CPE, STAC2, LNPEP, UBC, ELF4, JCAD, DRAXIN, ITGB4, TFDP2, SKIL, NABP2, AKAP9, CCDC125, AKT2, CHI3L2, EPOR, ZBTB18, TMEM132A, YWHAB, PAICS, TAL1, TAF13, HOXB9, RNF220, TECPR1, CALM1, ACTB, FOXRED2, GOLGA3, ABLIM1, LYZ, DYNC1H1, SGK3, ANAPC16, GATC, WDR90, FN1, B2M, COL1A2, NAV1, FTL, CPT1A, PLCG2, TGIF1, MMAB, ETV6, MEX3A, PNRC1, HNRNPD, ADCY1, FAM107A, ADCY8, EGR1, PSMD12, RELN, NFIX, AP5S1, RAD54L2, GRAMD1B, GRIN2B, LMO2, SCARB1, ITGA8, RAB11B, WFS1, IL3RA, FBXO32, CD164, FLNA, TLX3, EPB41, PLK3, KDM6B, TMEM154, TADA2A, ADD1, PLEKHB2

Column: 41467_2023_37438_MOESM6_ESM.xlsx-Supplementary_Fig_4-Unnamed_3
Genes (18): EBF1, MYB, RBM15, PAX5, NUP98, PICALM, FUS, HNRNPH1, ETV6, CBFB, MEF2D, DEK, BCR, KAT6A, CBFA2T3, TCF3, NUP214, RUNX1

Column: 41467_2023_37438_MOESM6_ESM.xlsx-Supplementary_Fig_4-Unnamed_8
Genes (19): JAK2, BCL9, CREBBP, MLLT10, KDM5A, NUP214, RUNX1T1, MRTFA, NSD1, GLIS2, RUNX1, MYH11, PBX1, GATA1, CBFA2T3, ERG, PDGFRB, ABL1, NOL4L
